Paper: PMC12083247
Source: Rummagene, which extracts columns of genes from supplementary tables. Genes are given as human symbols even where the study used another organism, and not in the table's order.

Column: jcb_202408159_tables1.xls-silacData-Unnamed_0
Genes (193): PFN1 ACTN4 TFRC TSG101 PDCD6 UBA1 ALDOA RAB7A SLC38A1 RAB5C RDX H4C1 CKB LSR RAB14 CEP55 ANXA6 CD59 DNAJA2 RAP1B CD9 SDCBP ITGA6 SNAP23 RALA CHMP5 BSG EEF2 TSPAN6 FLOT1 YWHAE ATP1A1 CAP1 DIP2B YWHAH CLIC4 GJA1 RPS13 YWHAG PVR FLOT2 SLC44A1 YWHAQ EDIL3 SRI RAB10 IGSF8 HSPA5 GDI2 PPIB PGK1 KIF23 SLC2A1 ATP2B1 MYADM VCL EZR SLC7A1 PEF1 RPS3 CD63 STIP1 HSPA8 ATP1B1 MSN RPL7A RPN2 LAMP2 PHGDH SLC7A5 JUP CHMP1B TMED2 MVB12A STX12 CD151 VAMP7 CD47 CD99 SLC12A2 HSP90AA1 ITGB1 TPI1 F11R RAB35 PRDX1 STOM CTNND1 SEPTIN2 PLS3 CFL1 MARCKS VAT1 GPC4 VAMP3 VPS37B HSPH1 CHMP2B TMED10 ENO1 PDCD6IP PDIA3 ATP6V0A1 CHMP4A GAPDH ANXA4 SCARB1 STXBP3 MITD1 CXADR RPL7 PKM GNA13 TCP1 CD2AP CTNNB1 NCSTN RPL3 ANXA5 CD81 SLC16A1 ARF4 IST1 CAPZA1 MARCKSL1 GNB1 CPNE3 IQGAP1 CPNE8 SMPDL3B VPS4A RP2 RPS9 ATP1B3 HSP90B1 EHD4 MYL6 RPS2 VTA1 PARP1 VPS4B CDC42 JAM3 CD276 PTGFRN LDHA SLC1A5 H3-7 PTK7 SLC38A2 SCAMP2 CCT2 GNAI3 RPL4 YWHAZ EPB41L3 ANXA11 CCT4 LDHB ADAM10 CHMP2A PARK7 CTNNA1 MFGE8 YWHAB ANXA7 DNAJA1 EHD1 LAMP1 NHERF1 CCT7 DSG2 LIN7C PRDX6 GNAS MPZL1 CCT8 CLIC1 CHMP4B RAB1A FASN CDH2 CHMP1A EPB41L2 RPL18 SLC29A1 SLC3A2 SLC6A8 ARRDC1 PPIA GPI EEF1G TPM3
